Source: Rummagene, which extracts columns of genes from supplementary tables. Genes are given as human symbols even where the study used another organism, and not in the table's order.

Genes (7): CAT GSTA2 SLC39A8 GAPDH NOX1 SOD1 SLC39A1
Column: mSphere.00447-20-st001.docx-0-Gene

Paper: PMC7253603
